Paper: PMC5687617
Gene lists read by software from the paper's tables and supplementary files (Rummagene). Names were converted to human gene symbols, whatever the organism studied; row order is not kept.

Column: oncotarget-08-88437.nxml--Gene
Caption: For the identification of novel RASSF**1**  RASSF1A and YAP1 regulated target genesHIF1A-AS2ACTBL2COL12A1CTGFMT-TWANKRD1CYR61CPA4AJUBASPANXCCDKN1ATP53BAXMDM2FOSMAP2K6PINK1TP53I13GDF15FOXD3FGF21ANAPC1P1GH1MAP3K8
Genes (21): CCN1, BAX, GH1, MDM2, MAP3K8, TP53, CDKN1A, ANKRD1, FOXD3, FGF21, ACTBL2, GDF15, COL12A1, AJUBA, CPA4, PINK1, FOS, MAP2K6, CCN2, TP53I13, SPANXC
